Source: Rummagene, which extracts columns of genes from supplementary tables. Genes are given as human symbols even where the study used another organism, and not in the table's order.

Genes (163): STARD5, GDI1, DNAJA3, CABP7, MMD, THAP11, ALDH1A2, CHD3, MN1, PKIG, MAP2K5, ASXL3, ITFG1, ATP2A3, CDC25B, GJD2, ERCC2, PNMA8A, HEXIM2, HAP1, TUBGCP5, TM9SF2, RANGRF, PIF1, KPTN, CYP2A6, CMIP, CIPC, SSBP4, N4BP1, OTUD5, GRIPAP1, CHODL, SPAG4, GNRH2, UBE2L3, PNPLA5, ICAM5, MGAT3, LIG3, RAB9B, SLC37A1, SPIN3, C17orf100, AREL1, BTBD2, RAD51D, MIEF1, RAB37, PTGIS, PDXP, LRRC37B, CALR, HIPK4, ERVK3-1, HPRT1, CTIF, RNF215, ZNF772, PRMT5, KREMEN1, KCNH3, NAGPA, ATRX, SPOP, NPTN, HAPSTR1, SCARB1, ELAC2, TOP1, NOMO1, ZNF285, ZNF28, MAP2K4, SS18L1, TUBB4A, ACTR5, NPIPA9, GALR1, GNB1L, SLITRK5, HLCS, MAPK3, SLC25A41, PPP4R4, CYP24A1, CD226, KCNN1, UCHL3, TOX2, HPS4, HS3ST4, AKAP1, CBX7, LIN52, CEP76, STS, SLC5A3, ZNF681, DNAJB7, PIP4K2B, ZNF554, SEPTIN5, ARG2, NOTUM, SUMO3, PCNT, INSM1, EIF1AX, TUBG1, FADS6, CCNP, ZNF45, ADISSP, EFNB3, SLC6A4, QPCTL, GEMIN4, TLK2, EID2B, ENTPD6, LYSMD4, DUOX2, CRK, ATF5, TBCD, LIG4, PDPK1, EIF2S1, NGB, SRXN1, ZNF213, MEI1, SLC9A7, BAIAP2, TMEM143, GNPNAT1, SLC25A17, PHKB, BCAS4, CARMIL2, ZSWIM3, FOSB, FASN, PFAS, TMEM132C, CASK, NIP7, BUB1B, ZNF223, SETBP1, FLCN, TMEM121B, DPY19L2, PITPNB, ASB2, PYGB, URB1, LONP1, MMP24OS, AAGAB, ALOXE3, LTBP2
Column: elife-70779-fig8-data2.xlsx-Raw_enrichment_results-Unnamed_1317
Caption: of the adjusted p-value of each term. See also Figure 8—source data 1 and **Figure 8—source data 2**  Enrichment results of the genes in the consensus module (colored ‘turquoise’)

Genes (160): PRDM15, ZDHHC22, PRPF40B, GNB1L, SPTBN4, SYNGR1, BMP4, TMED8, CSNK1D, LIPC, KCNE2, SHROOM2, FITM2, FMNL1, UBE2G1, SYNGR4, QTGAL, NOG, KCNAB3, SAMM50, PHF20, SREBF2, RDH11, CTSA, PEX26, CALM3, FOSB, PITPNB, ACYP1, KCNG2, KCNK15, IRS2, PANK2, ZNF229, SLX9, C15orf61, ACLY, NANP, ADNP, GLT1D1, PLD3, HRH3, GLCE, TNFSF9, ZNF222, TMEM229B, MAST3, HES7, MTFMT, ALG1, TCP10L, SEC14L4, TUNAR, PPP1R16B, PARD6A, CDIN1, SLC25A23, U2AF1, AVP, ZNF57, PVALEF, USP11, YPEL1, NLE1, RTL10, DCT, DOK5, LONP2, SYNDIG1L, EDC4, KCTD2, CYB561, CCDC157, CBLN2, MMP24, TUBG2, CHD3, IL17RA, CDH24, PABIR2, CBLN1, CD276, CDIP1, SPIN2B, XKR7, SCRT2, RAC3, MEX3B, CHAF1B, L3MBTL2, ADSL, RASL10A, OTUB2, MLLT1, NCAM2, ZNF468, SLC9A7, AP3D1, CYP2A7, ST13, DYRK1B, PHKB, GSG1L, KICS2, NDEL1, KCNC3, ZGLP1, LASP1, ZNF416, GDAP1L1, ZNF235, OR1F1, RAD23A, PCCA, RILP, SHF, NAPB, GRIN2A, RHBDL3, ZSCAN22, ASB7, TMED6, RANGRF, GRIPAP1, SPATA2, MAGEL2, TFE3, ASGR1, NOL4, KREMEN1, CNKSR2, ARK2N, GLOD4, MED9, AP5S1, SEH1L, ARHGAP44, MIEF1, UBL4A, OPA3, ZNF48, BRI3BP, FAM117A, LMO7, ZNF726, DMWD, NAPA, NF1, ZG16B, CDH13, EPX, ELL, TUBA8, PDXDC1, PGK1, MN1, DYM, COX10, PWWP3B, GCAT
Column: elife-70779-fig8-data2.xlsx-Raw_enrichment_results-Unnamed_1318
Caption: of the adjusted p-value of each term. See also Figure 8—source data 1 and **Figure 8—source data 2**  Enrichment results of the genes in the consensus module (colored ‘turquoise’)

Genes (166): MYCBP2, KCNAB3, ZNF541, NEFH, QPCTL, PANK2, AACS, RRN3, CHAF1B, MYADM, PITPNB, XBP1, MGAT3, L3MBTL2, CRB3, ZNF180, FASN, NECAB2, FOXK2, NGB, SBK1, ELAC2, ARHGEF7, HIPK4, RTL10, ZNF233, SACK1D, TM9SF4, JPT1, GID8, KAT7, RIMS4, RAB3A, PSMC4, RNMT, MEIS2, INO80C, FAIM2, RAI1, NOB1, RRP1B, LONP2, GFOD2, DISP2, YBX2, SLC37A1, MCOLN1, SLC7A8, PPP4R4, CBLN4, PDCD7, TMEM132D, THAP11, RNF24, ATF7IP2, LTBP2, FAM110A, ARK2C, SYNDIG1, ZXDB, RORA, XPOT, IER2, ZNF385C, ZNF41, ALOX12B, ZNF77, WDR45, RPA1, KIF23, VSTM2B, TMEM121B, CDKN3, GARIN5A, MOSPD1, TANGO2, TMEM191B, SLC25A17, ARG2, JSRP1, PRPS1, PSPN, ESRRB, TFE3, EPB41L1, ATP1A3, CACNA1I, MPP1, RANGAP1, NDN, ZIK1, DACT3, CLCN4, EFL1, MYPOP, RDH12, TNFRSF13C, TUBA8, SLC12A5, ACE, HEATR3, KCNJ14, DZIP1, ADCYAP1, LIPG, MAP3K14, MAPK1, AP2B1, RTN2, ESRP2, APP, SPAG4, RPS6KA6, SIM2, ZNF263, SLC35E4, MGRN1, MYH10, SPNS2, C17orf75, C14orf132, PTCHD1, PLXDC1, LRRC37B, SAMD15, INSYN1, NDEL1, GDE1, CCR10, TSPOAP1, NUMBL, FITM2, SLC16A8, LZTS3, PFAS, BCAS4, NETO1, HS3ST3B1, TM2D3, ADARB1, MAP2K5, SIRAL2, NALCN, SERINC3, MCTS2, USP7, IFNAR1, ZNF584, USP11, REX1BD, AFG2B, RNF215, N4BP1, KCNG1, ZNF689, FLYWCH1, MRM3, GGNBP2, GLCE, ARHGDIA, FDX2, ZNF223, SLC66A2, ARMC7, DGKE, RASL10A
Column: elife-70779-fig8-data2.xlsx-Raw_enrichment_results-Unnamed_1319
Caption: of the adjusted p-value of each term. See also Figure 8—source data 1 and **Figure 8—source data 2**  Enrichment results of the genes in the consensus module (colored ‘turquoise’)

Genes (166): CYTH2, ZSWIM9, CFAP119, OPA3, STOML1, ST8SIA5, ACTN1, HAPSTR1, SIM2, PKIG, EGLN2, DHRS11, GSKIP, DLGAP4, KNSTRN, HS6ST3, NEURL4, KREMEN2, HCCS, DGCR6, CPEB1, STRN4, SSBP4, ASPDH, ACSL4, CRHR1, RHOT1, MAGIX, KIF3B, RACGAP1, DNAAF9, CHRNA4, AREL1, TOM1L2, RANGRF, PHF20, THOC5, DMWD, SPTBN4, ELK1, ZNF324B, SLC9A6, TMEM191B, GRIK5, TOX3, CNTNAP1, APMAP, SEC14L4, CSNK1D, CILP, SLC25A41, TMEM59L, TTC19, PSMD11, ZNF285, YWHAB, PPP1R3E, KCNH6, TPM1, BMERB1, TMED8, THAP11, HES7, MYBBP1A, RCVRN, ADAMTS5, OBI1, FGF14, TPX2, TMEM132B, KIF23, PRKCG, CDH22, RAE1, ST13, ZNF546, TMPRSS9, RASL10A, PEX26, RIMBP2, TEKT5, GNS, ZSWIM4, PDE4A, ZNF519, EXOSC6, SKOR1, MYO5B, ARHGDIG, OR2C1, RANGAP1, COX10, GGA3, EDC4, TEX29, TOP1, PPM1F, DPH1, PDXK, TTPAL, CBLN1, ARVCF, PLA2G15, PDK2, GLYR1, PPM1E, CCDC120, ZNF407, TUNAR, PKNOX1, HDX, SLC38A8, SNRPN, ADNP, MYH10, ZNF41, DNAJC28, AKAP1, IRF2BPL, RSPO4, TIMM22, N4BP1, ZNF134, MAFG, RBFA, ADRA1D, RNF24, C19orf12, KREMEN1, ARHGEF9, LRRC49, OSBP2, AP1B1, CACNB1, GTSE1, ADSL, CLPTM1, KCNH4, GCH1, ACOT9, HLCS, SPRED1, THUMPD1, ATP9A, ZC3H7B, BOLA2, RAB40B, TUBB4A, SLC25A17, RTN4R, LPIN2, BRCC3, PRR36, SLC30A4, SLC39A6, AHSA1, RDH11, PCBP3, ALOX12B, NOVA2, RRP7A, RASL10B, JPT1, BAIAP2L2, ZNF235, TLE6
Column: elife-70779-fig8-data2.xlsx-Raw_enrichment_results-Unnamed_1320
Caption: of the adjusted p-value of each term. See also Figure 8—source data 1 and **Figure 8—source data 2**  Enrichment results of the genes in the consensus module (colored ‘turquoise’)

Genes (162): AP1B1, KCNE2, ABCC1, RPGRIP1L, ATRN, AIRE, RRP1B, ZNF574, TEX30, MMP17, ZNF551, MTMR4, TMEM143, EGLN2, TMEM132C, C14orf132, MBD1, ISLR2, CCDC47, ZNF174, TVP23A, PAK3, KCNQ2, MOCOS, DYRK1A, DNMT3B, SERINC3, GAS7, NDEL1, GNA11, BAHD1, TMEM74B, ZNF233, AMER1, ZFP64, MSL3, MYADML2, SOX1, CACNG7, ACTN1, TSLIG3B, VAMP2, RCVRN, WDHD1, FOXK2, PTGR3, RAB22A, PRNP, HOMER2, CA12, GGA3, KLHL26, TBC1D22A, PKMYT1, ST13, FBXL19, ESRRB, STAC2, KCNJ4, HS3ST3B1, MCOLN1, EDC4, ZNF74, ESCO1, OXGR1, MBTPS1, C2CD4C, LMTK3, CBLN1, TUBA8, THAP10, GNG7, SLC22A17, PDK3, EPB41L1, PTPRT, HLCS, TRIM37, DRG1, ZC3H7B, TBCD, REXO5, DEDD2, NAGPA, PACSIN2, TANGO2, NDFIP2, VRK1, AARS1, TNK1, PPP1R37, LRRC4B, PPP5C, EVPL, MYPOP, FTSJ1, PPP1R3F, ZNF780B, GNAZ, SLC25A17, ZFY, ALKBH1, CTXN2, PALM3, ZNF711, ALOX15, HACD3, DGCR2, RANGAP1, CRK, ZNF324, ZNF180, QPCTL, TEF, SAMD14, SNAPC2, ASIC1, RHBDL3, GID4, CDK5R1, ENTPD6, NEFH, NF2, FHL1, BECN1, ELL, SAMD15, CIPC, YWHAB, ALOXE3, AKAIN1, SLC35E4, GGNBP2, SGSM2, RETREG3, MOCS3, NNAT, ZNF630, PGAP6, HDHD2, SNURF, CDKN2D, GALNT16, HEMK2, COL6A1, WDR45, NPIPB12, TP53RK, SLC7A6, SLC25A23, ADRA1D, TOMM34, CENPV, LRRC49, XKR7, FKRP, TBC1D30, ACACA, SPPL2C, CCNE1, GRIN2A, HEATR3
Column: elife-70779-fig8-data2.xlsx-Raw_enrichment_results-Unnamed_1321
Caption: of the adjusted p-value of each term. See also Figure 8—source data 1 and **Figure 8—source data 2**  Enrichment results of the genes in the consensus module (colored ‘turquoise’)

Genes (164): VAPB, FBXO34, KCNG1, REX1BD, PFAS, ZNF285, DIRAS1, ZNF287, ALG1, SLC39A9, SMPD3, FTCD, MAP2K1, HSDL1, F7, ZNF597, DEDD2, CLDN6, FBXL20, TOMM34, SMARCD1, SCO1, SHANK1, PTGES3L, ZNF587B, CLTCL1, RMI2, GSKIP, RNF215, SYNGR4, PORCN, MNT, DESI1, STX1B, GABRB3, PPP1R9B, MAPT, EIF4ENIF1, GALR1, ST13, NOMO3, BCL11B, GALNT16, IL34, MBOAT7, AP1G2, WIF1, SULF2, NPAS1, NOTUM, PVR, NECAB3, TAFA5, ZC3H7B, HES7, CELF5, TEKT5, NRXN3, DYRK1A, ATP6AP2, ALKBH5, ZBTB45, HERC1, LDAF1, TUBG1, GRIK1, DMWD, GH1, GALR2, TADA2A, NKPD1, SMG8, TEF, DUT, RPUSD2, FTSJ1, NLGN2, IGFL4, PDXK, PRMT7, CYP2A6, QTGAL, DNMT3B, MAZ, MAGIX, MBNL2, CRB3, EPB41L3, RANGAP1, IRF2BPL, SRSF6, TRPM2, SLC35D4, FRMPD4, CAMSAP3, EEF1A2, FHOD3, DRG2, TMEM191B, BTBD1, SLC23A2, CARM1, KLHL22, ADGRL1, JOSD1, HEATR3, LRRN4, SULT2B1, RASGRP1, DHRS11, TOX3, EFNB2, GLT1D1, THAP10, PRDM15, OSBP2, ZDHHC22, ULK1, BCR, PIGT, USP27X, VSTM2L, PPM1E, RAB40B, PJA1, SHC2, DCC, CRTC1, ADISSP, ZNF780A, FGF13, CTXN1, CYP1A1, ZNF526, HTR2C, CCDC188, DIAPH2, GLTPD2, GRB2, DOP1B, NEFH, TTLL1, PNMA8A, CTIF, PKIG, SLC43A2, PYGB, ASIC2, GLCE, MYH10, SIRPA, GAS7, AHSA1, C17orf75, RAB11FIP3, NR2E3, ANKRD27, DDX28, SLITRK1, CYP24A1, FTO, DLGAP4, NIPSNAP1, ZNF286A
Column: elife-70779-fig8-data2.xlsx-Raw_enrichment_results-Unnamed_1322
Caption: of the adjusted p-value of each term. See also Figure 8—source data 1 and **Figure 8—source data 2**  Enrichment results of the genes in the consensus module (colored ‘turquoise’)

Genes (162): LPIN2, SLC39A9, PORCN, ZC3H7B, DNAL4, NGB, HOMER3, ALKBH1, TVP23A, KLHL13, WFDC2, THOP1, ADPRHL1, VPREB3, RGS9, CASK, CSNK1G1, BMP2, SENP8, CCDC144A, DRG1, TUBB4A, B3GALT5, PCNT, RAD51, MBD2, GRIP1, TBCD, RNF157, KCNB1, MOV10L1, SEC14L4, CYP46A1, L3MBTL2, GNAS, ADAD2, PIGQ, CABP7, RBFOX1, TM6SF1, PUS1, TTC9B, KIF23, SLC32A1, SCO1, EBP, CDC25B, MIEF2, GINS1, RAP2A, NDRG3, GABRA5, TRMT2B, JPH4, COPS2, LCTL, TRIB3, PLEKHD1, TMEM59L, ZNF213, TMEM132E, MYPOP, SLC35F4, CELF4, SLC35G6, GATD3, DUSP14, EXOC3L2, ZNF668, KCNG2, ZMYM3, RTN4R, GRIN2D, CBLN4, RILP, RUNDC1, LMAN1L, GLRA2, CYP2A7, NUDT10, VRK1, ADPRM, VAC14, PI4KA, MCAT, KLK10, MYO15A, CHAF1B, CIPC, YIPF2, THOC5, ELAVL1, RANGRF, TUBG2, TIAM1, PSMD11, GP6, ACACA, GSK3A, ZNF229, TTC19, SEPTIN5, IFT38, LETMD1, SYP, RCVRN, TOX2, GDPD1, SLC37A1, CA11, TDRD12, DGCR6, CRYM, PPP5C, CDIPT, RPGRIP1L, LRRC37A, STK35, PRR14L, NALF1, ESRP2, VAMP2, CDS2, DYM, MAP1LC3A, ATP9A, SUMO3, SLITRK5, CCDC157, TMEM200C, TOMM34, MADCAM1, PAFAH1B1, BBC3, SNN, EVPL, SMPD3, ZFP90, TRIM37, GNAO1, CAMTA2, RAC3, NEUROD2, ZSCAN1, TOMM40, TOX3, MEI1, TMEM63C, SLC1A6, STMN3, CALM3, TMEM132D, SEL1L, RMC1, XYLT2, KCNS1, NR2E3, MCF2, CLEC4G, EIF2AK4, MFSD12, DESI1
Column: elife-70779-fig8-data2.xlsx-Raw_enrichment_results-Unnamed_1323
Caption: of the adjusted p-value of each term. See also Figure 8—source data 1 and **Figure 8—source data 2**  Enrichment results of the genes in the consensus module (colored ‘turquoise’)

Genes (163): MEI1, TMX4, NOP56, HCN2, CCNP, NOVA2, GALNT9, TIMM8A, SNAP29, RIMBP2, RANGAP1, ZNF57, URB1, CACNG5, RAB27B, PLA2G15, ZFP64, SACK1D, CLEC16A, SEZ6L2, IGLON5, CLPTM1, B9D2, FAAP24, CDH3, TNFSF9, LDOC1, SLC2A11, NRXN3, PRPSAP1, TBC1D3L, FLRT2, DNAJC5, ABAT, WNT3, PDZD9, TVP23B, SIM2, ZNF263, ZFP90, RHBDL1, TEF, PGAP3, DCT, CSNK2A1, ZNF180, ZNF74, PLEKHD1, WDR44, DACT3, ADAMTS10, CABYR, GALR2, ARVCF, GCHFR, PIF1, AAGAB, ACOT8, USP27X, CACNA1G, CARMIL3, BECN1, CSRNP2, IL17RA, NBR1, AMFR, POLR2A, ZSCAN2, DGCR2, NANP, EDN3, ZNF830, PARP6, MAP2K4, BCL11B, LIPG, ULK3, NIPSNAP1, PRDM15, SENP8, PANX2, CDK5R1, PANK2, MMP24OS, GDPD1, DLGAP1, RNF215, PNMA8C, NUDT11, YPEL2, CENPV, DUS1L, GALK2, YEATS4, KCNS1, SREBF2, TMED8, NDEL1, TIMM29, RAP1GAP2, NONO, ZDHHC22, RIT2, LRRC49, GAS7, IPO5, SLC35E4, CALB2, TRMT6, PRSS8, KRABD4, ADPRM, KCNJ14, GABRG3, TXNDC11, AP1S2, PLD6, MARK4, SYS1, PIP5K1C, CFAP410, KLHL26, RPGRIP1L, ARMH4, ALKBH5, SLC66A2, NPTXR, FITM2, FTO, MEAK7, SUGP2, NGB, TADA2A, LIG4, DSN1, RPA1, EML1, PTPRM, PRR36, QTGAL, PTGIS, NPIPA9, SLX9, BUB1B, WDR13, DCUN1D2, ZFP3, DEPDC5, GGT7, RDH13, RAE1, NLRC3, PAFAH1B3, CCDC177, ZSCAN18, GNB1L, WDR4, MEIS3, PRR14L, TULP2, TBC1D25, TTLL12, AKAP8
Column: elife-70779-fig8-data2.xlsx-Raw_enrichment_results-Unnamed_1324
Caption: of the adjusted p-value of each term. See also Figure 8—source data 1 and **Figure 8—source data 2**  Enrichment results of the genes in the consensus module (colored ‘turquoise’)

Genes (163): MYH10, YPEL2, HLCS, CBX6, PRSS36, USP10, DISP2, TGFBR3L, RNF24, ZC3H7B, MMP17, ZNF317, ATP1A3, LIN7B, COL6A1, DNAJC28, TIGD7, POLE, BMP2, MYRFL, ZNF512B, GSPT2, ARK2N, SLITRK4, ZSWIM3, SRXN1, FAM219B, SENP3, SLC37A1, SAMD15, EPS15L1, SMARCA4, WDR88, DUSP3, TANGO2, THAP10, DESI1, NAPA, CYP46A1, CELF6, SCO1, SLC8A3, ZNF521, MPPED1, CYP24A1, SLC9A7, PSMD3, VAPB, TPX2, CRTC1, NUP88, POU6F1, CABIN1, STEEP1, CES5A, MTFMT, UBE2O, NUDT21, RAB12, OSBP2, DACT1, ARMC6, KCNK15, SLC35A2, ZNF329, CACNG4, PKNOX1, SLC7A6, SEC14L4, CLTCL1, TMED8, DUSP14, SLX4, ZNF287, RPRML, NHSL2, PTPRA, KCTD13, DHX40, WDR24, AKAIN1, RMI2, GAS6, ZNF592, HAPSTR1, TRPM2, EVL, RTN4RL1, TNFRSF13C, P2RX5, FTO, TMEM132E, SEL1L, ST8SIA3, SYS1, PHLPP2, ADCYAP1, TLE6, PNMA8A, B4GALT5, IGFL4, PRR19, STK24, SCARF2, CDH3, LSM14B, PPP1R12C, TANGO6, APBA2, SLC35E4, SACK1G, DENND6B, PARP6, FASN, SREBF2, RBFA, EEF2K, PCSK1N, ERCC2, MIEF2, SOCS7, CPNE6, MYO16, LIG3, ELAC2, SLC7A4, MYO5B, VSIG10L, MMP24, REPS2, CA10, GLA, DEPDC5, POLRMT, TOP1, PEX26, CCDC177, CYTH2, FLCN, GALC, PIGT, DTWD1, RHOV, PLCB1, MATK, PTGES3L, MAP2K4, RTL10, BLCAP, NF2, TOMM40, YWHAH, TMEM63C, NUDT11, RNF157, ZC3H7A, STRN4, GEMIN7, DZIP1, C15orf61, PLD3, GSS, MCOLN1
Column: elife-70779-fig8-data2.xlsx-Raw_enrichment_results-Unnamed_1325
Caption: of the adjusted p-value of each term. See also Figure 8—source data 1 and **Figure 8—source data 2**  Enrichment results of the genes in the consensus module (colored ‘turquoise’)

Genes (162): ACOT8, TRAP1, NR2E3, CACNG1, SULT4A1, DEGS2, PPP6R2, PCCA, ZNF821, ARHGAP44, PIGT, DAAM1, SLC4A8, SGSM2, GNAO1, OSBP2, VPS18, TUBA8, ZNF174, TRMT6, RBM12, NKRF, ARK2C, TRIM72, YWHAH, LMTK3, GDE1, HS6ST3, SEPTIN5, SLC35A2, U2AF1, PNMA8B, RTN4R, CYGB, ZFR2, PDCD7, SPATA2, NEDD4L, KPNB1, TEF, RAD51D, ADAM21, SYT5, CBX7, IRS2, MED9, FBXL16, SUMO3, MEI1, SS18L1, CAMKK1, AHSA1, CHAMP1, CDK16, ZSCAN22, ARVCF, TOM1L1, CLTC, TVP23B, SMIM45, SNAPC2, SPC24, CABP7, GNAS, SLC8A3, TMEM200C, RPP25, RRP7A, ULK1, KNSTRN, C19orf73, TMEM145, ZSWIM9, RALBP1, SEPTIN3, DHX40, AFF2, MSL1, RCVRN, DCAF11, CTSA, CELF6, PRPSAP1, NGB, LPIN2, RFPL2, FTCD, PPP1R37, RSL1D1, KCNMB4, HAS3, EML1, MAP2K5, RUNDC1, PTPRT, ZNF830, SLC35E1, TBC1D3L, OTUD5, ADORA2A, FXR2, GAS7, SCRT2, HS3ST3B1, ARMCX1, PGAM5, TLE5, SNN, ALPK3, MAGED4B, AVP, PPP5C, TTC3, ARIH1, ZNF28, ENTREP2, PI4KA, OR7D2, OGFOD1, MMP24, FKRP, FGF22, FLCN, RTL5, HOMER3, KIAA0513, NHS, SMPD3, SAMD10, SPTBN4, SLC27A2, WDR4, POLR3E, EPOP, SLC25A42, RPAIN, MBD1, GART, NNAT, DNMT3B, YWHAB, DOC2A, B9D1, CBLN4, TMEM191C, SPATA7, GRIK5, FOXK2, LRP3, PLCB4, MAGED1, ADPRM, GEMIN7, ADNP2, GRIN2A, CAMSAP3, POLR1G, TAF4B, FLRT2, SAMD15, DRG1, MPP2
Column: elife-70779-fig8-data2.xlsx-Raw_enrichment_results-Unnamed_1326
Caption: of the adjusted p-value of each term. See also Figure 8—source data 1 and **Figure 8—source data 2**  Enrichment results of the genes in the consensus module (colored ‘turquoise’)

Genes (163): DCC, UQCC1, BAHD1, ZNF74, CELF5, GPR173, SPATC1L, MED9, CLTC, PKNOX1, GSPT1, PSMD12, PNMA8C, AHSA1, SENP8, SLC5A3, CTSA, ZNF335, FOSB, PIM2, KCND1, TANGO2, AMFR, CDH3, PTRH2, GPI, ATCAY, PACSIN2, EIF4ENIF1, ADNP, GNB1L, KCTD1, SOCS7, SCAMP5, ZNF286A, CTXN1, LIG3, RAI1, PISD, ARMCX3, UBOX5, BMP2, SCO1, G6PC3, TMED8, RFPL2, SHBG, MAGED4B, NKPD1, NECAB3, SP6, ATP2A3, PPP6R1, FAM209B, RRP1B, CCDC157, CLEC4G, SYNGR1, PSMD7, SPATA7, JKAMP, RNF112, BLOC1S3, DESI1, SEPTIN3, SBF1, PIP4K2B, BBC3, AKAIN1, GAS7, SULT2B1, CDR2, EPB41L1, IPO4, ATF7IP2, DRG1, MED6, PITPNM3, PTPRR, NLE1, SGSM1, NSMCE3, TLCD3B, LAMP5, SNAP29, RAB40B, SACK1G, MNT, ARHGEF7, ZNF574, ZNF597, SUGP2, OXGR1, USP11, TCF20, CHIC1, UBE2O, ALKBH1, PALM, CALM3, TMEM191B, ADCY9, NALCN, VSTM2L, DEGS2, UBE2I, LTBP4, SEPTIN6, TXNDC11, MAP2K4, ZNF559-ZNF177, ST8SIA5, THUMPD1, SKOR1, COX11, MED26, ARHGAP28, ARIH1, SCN8A, SREBF2, ANKLE2, RAPGEFL1, DYRK1A, RAI2, SYN3, CHTF8, TTC5, NTRK3, ZNF468, TMEM143, CHAC1, DUSP3, BORCS8, MEGF8, BBS4, UTP4, WARS1, PUS1, VAPA, ELAC2, SLX9, YPEL1, TCEA2, GSE1, C2CD4C, NUP93, SRSF6, TOMM34, TTC8, ZNF584, HRH3, PNPLA5, MXRA7, ANKEF1, GRP, RAB3D, HSFX1, PYDC1, GABPB1, PPFIA3, HACD3, FAM110A, LSM14B
Column: elife-70779-fig8-data2.xlsx-Raw_enrichment_results-Unnamed_1327
Caption: of the adjusted p-value of each term. See also Figure 8—source data 1 and **Figure 8—source data 2**  Enrichment results of the genes in the consensus module (colored ‘turquoise’)

Genes (162): COX10, SHC2, ZNF845, RAE1, GMPR2, GALNT9, TP53RK, IFT38, PTPRM, SHANK3, SPHK2, SLC17A7, TSPYL2, BLOC1S3, ARMC6, UBE2G1, TFE3, TEX29, BRSK1, B9D2, REXO5, HCN4, RSPO4, MAP2K1, ALKBH1, NAPG, ELAVL1, JMJD6, CLTCL1, CORO7, RAP1GAP2, PLPPR2, ARSG, U2AF1, ZNF335, RNF113A, CDKL5, DMXL2, HS3ST2, CA4, BEX5, MOCS3, FBXO22, TEKT5, NRXN3, FGF14, PARP2, CHP1, NIP7, MAPK1, MGAT3, RAP2A, FIGNL2, ADARB1, PLCB1, BEGAIN, PARN, TTC8, RRP7A, HDHD2, SPAG4, TDP1, KIAA0753, NCAN, OPRL1, CDC6, ADPRM, TANGO6, MISP, TBCD, SAMD15, CCDC32, KCNE2, MEIS3, BAIAP3, DACT3, RTN1, RTN4R, PCNT, SCARF2, TTI1, MESP1, SS18L1, RAI1, SYN1, PNPO, TOM1L2, NMRK2, TCF20, DEDD2, PDXK, MAPK3, EPOP, EIF4ENIF1, PISD, SCO1, PRR36, BBS4, CALM3, B9D1, TMEM38A, ISM1, FZR1, RAD51D, FASTKD5, NEXMIF, RTL10, MPHOSPH8, PDCD2L, RASL10B, MAMLD1, GLG1, PARP6, CYGB, RNF152, WARS1, SREBF2, ZNF843, PRR14L, ARL2BP, ELAC2, CDH2, MPP3, EFNB3, UTP4, OTUD5, DLGAP4, KCNJ6, SYN3, RNF215, MBD2, P2RX6, SYNGR4, MARK4, NUDT21, CABLES2, PAK5, MCAT, TTC9, ZC3H7A, ZNF426, LARGE1, MAP1LC3A, EPB41L3, CNFN, GRK3, TTC19, GOLGA8H, FAABTP, OPA3, C16orf95, KCNS1, TNFRSF13C, HDAC5, FAM156A, CORO2B, MMD, ZNF132, GDAP1L1, SLC47A1, PNPLA3, LASP1
Column: elife-70779-fig8-data2.xlsx-Raw_enrichment_results-Unnamed_1328
Caption: of the adjusted p-value of each term. See also Figure 8—source data 1 and **Figure 8—source data 2**  Enrichment results of the genes in the consensus module (colored ‘turquoise’)

Genes (158): ARVCF, HAPLN4, SEL1L, PCBP3, HCN4, FGD1, PIP4K2B, MPPE1, EEF2, CX3CL1, RTF1, IPO5, TMEM121B, GATD3, YWHAH, MXRA7, TMEM200C, SEZ6L, PSPC1, ZBTB45, TRHDE, SLX4, CHAF1B, LZTS3, HRH3, ZNRF1, PIP4P1, POLR1G, SIN3B, NPIPA2, SSTR2, RRP1B, TGFBR3L, DBP, SLC32A1, RAB22A, ACR, ZNF74, PIGT, SAMM50, PRR15L, SIX4, LDAF1, ELAVL3, NOG, POLE, UNKL, MPP2, B4GALT6, PGBDF, TNFRSF13C, SPNS2, ZNF562, RSL1D1, HAP1, SCAF1, HAS3, RASL10B, NRG4, SLC7A4, TOM1, USP31, RABGGTA, DNAJA3, TERF2, LYSMD2, PACSIN2, AHSA1, WDR25, PRR14L, RNF112, SEC14L4, TMSB15A, DLK1, ADAMTS10, B3GALT5, SEPTIN3, FXYD7, SNPH, TEX30, MFSD11, TVP23A, APPBP2, LOC122526780, DSN1, MESP2, LCTL, STRN4, P2RX5, SULT4A1, RPUSD2, RHOXF1, PLPPR3, SOX1, RBM12, OTUD7A, KLHL22, PPM1F, OGFOD1, SULF2, TNFRSF11A, SH3KBP1, CELF6, CTIF, FBXO31, ADPRM, IL11, ZNF630, HES7, QTGAL, ZNF48, LAMP5, LOC102724594, ATP9A, KCND1, QPCTL, MYADM, MTCL1, AKAP10, KPTN, ZNF526, COX10, WDR45, NDUFAF5, SNAP25, CENPV, NPTN, LARGE1, LASP1NB, NIP7, MADCAM1, ZDHHC15, MFSD12, MAP3K9, FITM2, ERCC2, TLK2, CACNA1I, GABRA3, RAB27B, KCNJ14, WNK3, PSMC1, SEPTIN5, GID8, HROB, HS3ST3B1, ARHGAP44, PISD, ACVR1B, SLC5A2, ATP1A3, GID4, TDP1, PHLDB3, GGT7, TP53RK, BORCS8
Column: elife-70779-fig8-data2.xlsx-Raw_enrichment_results-Unnamed_1329
Caption: of the adjusted p-value of each term. See also Figure 8—source data 1 and **Figure 8—source data 2**  Enrichment results of the genes in the consensus module (colored ‘turquoise’)

Genes (156): COG1, UBE2Z, PIP5K1C, DGKE, NOP9, PGK1, PEX26, AIRE, GSPT1, GSS, SLC47A1, PARVB, PGAM5, GID8, PHF20, CD276, JMJD6, DDRGK1, CLEC16A, LSM12, NPTN, ZNF219, CAMKK1, TMOD2, PRKCG, NRXN3, AAGAB, F7, ZNF689, KLHL10, GSK3A, MAPK8IP3, ELAC2, TMEM191C, PIN1, CDH7, MAP2K4, CYB561, CRYM, RGS6, SKA3, ARIH1, VAPB, GCHFR, JPH3, SIM2, TTI1, FGD1, DMWD, DRG2, BEGAIN, FOSB, ZBTB7A, ZFP64, YJEFN3, PAK5, UPK1A, ZNF280B, AFG3L2, MCHR1, CYTH2, ZNF574, LASP1, NOB1, PCP4, CA11, LPIN2, ZNF575, PNPLA5, PTPRM, FKRP, ISM1, GGNBP2, TCF20, TMEM255A, PGBDF, RTN4R, PDXK, DEPDC5, SEPTIN3, UBE2S, USP22, MAGIX, PPP1R16B, NOMO1, TMEM266, OCEL1, ASPHD2, PSMC1, ASMT, CTSA, HS3ST3B1, PTGIS, ZCCHC3, MAGED2, DYM, SULF2, PI4KA, FLRT2, MYBBP1A, ATXN7L3B, MACROD2, SCARF2, AZU1, CDIP1, NCAN, GDPGP1, POLRMT, SLC35E4, GRIPAP1, ZNF287, MGAT5B, GPRASP1, EFNB2, NUP93, CHTF8, FKBP1A, NAPA, TERF2, TAMALIN, PCNT, SNAPC2, GLCE, CHRNA7, TRAP1, MED31, FTSJ1, CPT1C, BCAS3, RBM11, EARS2, ASXL3, RALBP1, PLXDC1, GABRQ, POLR2C, CNKSR2, POLR1G, ZFP1, RASD2, TTLL1, GNB1L, ZNF286A, STK24, ZNF653, CALM1, VAMP2, RTL1, CDC50B, TTPAL, CHRNA4, TMUB2, RUSF1, ST8SIA3, RFPL2, ITPKA
Column: elife-70779-fig8-data2.xlsx-Raw_enrichment_results-Unnamed_1330
Caption: of the adjusted p-value of each term. See also Figure 8—source data 1 and **Figure 8—source data 2**  Enrichment results of the genes in the consensus module (colored ‘turquoise’)

Genes (160): ALOX15, SCARF2, ANKLE2, SHISA9, ACE, ZNF526, RHOV, FGF9, MAGED2, ZNF286A, MED16, VAT1L, ARHGAP44, CILP2, FOXRED2, BBS4, ALKBH5, AKAP10, FAHD1, KLHL34, KLHDC4, CD276, G6PC3, LEO1, GNAS, CALM1, NSDHL, ST3GAL2, DLK1, PORCN, OSBP2, FUT1, NOL4, NOB1, NRSN2, KIF23, CHRNA4, KLHL22, TRPM2, CFAP410, ADCY9, LIPG, KRABD5, NEDD4L, CACNB1, USP25, DOK5, UBFD1, MYO15A, LTK, SYT16, FOSB, TTC7B, MMP24, XRCC1, NPAS1, SLC32A1, RTL10, GGNBP2, MYPOP, EPB41L1, TTLL12, KCNC2, SHFL, ST13, RSPH14, NOS2, CCDC144A, RMI2, C17orf100, MFSD11, IL17RA, B4GALT5, YPEL1, C15orf61, FLRT3, TK1, METTL2A, PDXDC1, TOM1, SERINC3, SERPIND1, MCAT, QPCTL, TCF20, PGBD4, EEF2K, CCDC120, VAPA, GPRASP2, CIC, NUP50, ATP2A3, AP2A1, NYNRIN, SULT2B1, AKAIN1, HS3ST3B1, NALF1, PEAK1, BABAM1, ZNF335, KCNQ2, SACK1D, UTP4, AKAP1, PRDM15, KCNB1, RPS6KA6, CFAP119, FGF22, DCAF4, TUBA8, TM9SF2, MATK, HLCS, PROSER3, GRIA3, SYP, FADS6, HSP90AA1, MN1, YWHAH, USP51, ZSWIM9, DHRS11, GALC, DOK4, DOK6, ATXN7L3, SPATA2, ZNF628, CEP76, SHISAL1, PFAS, ADPRHL1, PLXDC1, CACNG8, ARHGAP35, ACLY, RAB12, SIRPB1, ANKRD24, NR4A1, HAPLN4, ZNF441, PHOSPHO1, ARL2BP, CTXN1, MGRN1, TTC19, SUPT16H, ZNF774, ANKEF1, INSYN1, DNAAF9, TASP1, RRP7A, SEL1L, ARSF
Column: elife-70779-fig8-data2.xlsx-Raw_enrichment_results-Unnamed_1331
Caption: of the adjusted p-value of each term. See also Figure 8—source data 1 and **Figure 8—source data 2**  Enrichment results of the genes in the consensus module (colored ‘turquoise’)

Genes (161): DLGAP4, LIG4, SPATA2, CD226, TTC7B, MAGIX, UNC45A, MEIS3, TMEM121B, KCTD2, ZFR2, CORO7, B4GALT5, ZNF711, CAPS2, PCSK2, DYRK1A, SNAP29, PACSIN2, FLRT2, HCN4, KATNB1, DRG1, ZNF878, ZNF839, ZNF267, SNN, TRO, RPS6KA5, SLC12A6, ANGPTL6, NIP7, FBXL19, KCTD17, STOML1, MIEF2, TRPM2, RANGRF, GNAZ, PNMA3, PGS1, KCNH4, MYO5B, MTHFD1, DCTN5, TOM1, KCNQ2, DHRS11, RASD2, MEGF8, UBE2G1, TULP2, TLK2, GRP, MAPRE2, ZFYVE1, AURKA, KLHL22, EBP, EEF1A2, CENPV, DMWD, CCDC47, YBX2, PI4KA, ACTR5, SIRAL2, SPHK2, GPRASP3, LSM14B, PLD6, NCAM2, TRIB3, CACNB1, XBP1, UBQLN2, NAPG, MGAT5B, USP22, ASB16, TTC19, ABHD8, MBOAT7, NXPH3, RTL1, CDYL2, SIRPA, BCAS4, ZC3H7B, RTL6, TMEM191B, MRM1, SHD, ZGLP1, RRN3, RRP7A, NPHS1, TTLL12, RTN2, TMEM143, R3HDM4, ALKBH5, PCCA, PKIG, CTU2, GSK3A, CACNA1F, IRGQ, DCAF12L2, STAC2, ARVCF, MAP2K5, IDH3A, MPPED1, SLC12A5, TM6SF2, ZNF286A, NLGN4X, NOVA2, RAB2B, IL34, SNAP25, GLTPD2, ATRN, TFF3, PALM, CX3CL1, EXOSC6, KRT86, NPAS1, MEIOB, LRRC49, EPX, SPATA7, ELAVL1, GLYR1, ATF5, NDUFAF5, PTCHD1, TOP1, RUNDC3A, RPAP1, MTCL1, DCUN1D2, STXBP6, VPS18, ELAC2, EPB41L3, SPAG4, ISLR2, PBX4, CCDC106, CPAP, TPTE2, SEH1L, MAPK6, SUMO3, CDR2, MRTFB, MAPK1, NLK
Column: elife-70779-fig8-data2.xlsx-Raw_enrichment_results-Unnamed_1332
Caption: of the adjusted p-value of each term. See also Figure 8—source data 1 and **Figure 8—source data 2**  Enrichment results of the genes in the consensus module (colored ‘turquoise’)

Genes (161): PPM1F, APP, BCR, MINK1, FLCN, ISLR2, SLC37A1, PI4KA, RASD2, NPIPA5, FDX2, YWHAB, SPOP, FAM171A2, MPND, TOX4, OSBPL8, SYNGR4, EPN1, VAC14, STAC2, PPP1R3F, STK35, CSNK2A1, ARMC7, STMN3, PRKCB, NPTN, COX10, MPHOSPH8, ATP8A2, ADARB1, ZNF287, TBC1D25, PGS1, ADISSP, EIF2S3, TIMP2, TP53TG3D, MACROD2, ADNP, ZNF575, PTPRT, YJEFN3, CIAPIN1, SCN4A, RCCD1, NDEL1, ZNF74, ATCAY, SS18L1, LYPD5, ZCCHC18, ZNF223, ZBTB25, GTPBP3, MBD1, NALCN, TTC19, TNPO2, CSTF1, CDT1, SACK1G, EEF1A2, CHMP1B, CENPN, STS, NEURL4, OPA3, BCAS4, GTSE1, GPR68, NNAT, SYP, NOVA1, MRM1, B3GALT5, SUMO3, KIRREL2, BCL2L10, DNAJA4, KAT14, ZXDB, TUBA8, FBXL20, DGCR6, INO80C, PARN, AARS1, PHF20, RPS6KA5, ELFN2, TEF, PISD, TMUB2, DBP, NOVA2, TTC8, SULT4A1, CYB561, SARM1, TMED6, GAS6, SYNGR3, MAGEH1, SMARCA1, CHM, MIEF2, TXNDC11, RNMT, MISP, CHP2, PACSIN2, ADAMTS10, TNFRSF11A, SKOR1, TTLL1, IRS2, SPNS2, RTTN, TSPOAP1, ZNF14, HSP90AA1, PPP5C, MPPED1, SNAP29, CHAC1, RBFOX2, P2RX6, PPP1R16B, CIC, USB1, ZSWIM9, BBC3, ZNF473, DNAJA3, TMEM200C, STX1B, TRAF3, KREMEN1, ACACA, CYP1A1, NAGPA, KCNJ12, RIOX1, LENG9, TMPRSS6, THAP10, ZFP92, VPS39, VAPA, BTBD3, CDH22, COASY, LPCAT4, GALC, NUP50, LHB, HS3ST2, KRT81, KISS1R
Column: elife-70779-fig8-data2.xlsx-Raw_enrichment_results-Unnamed_1333
Caption: of the adjusted p-value of each term. See also Figure 8—source data 1 and **Figure 8—source data 2**  Enrichment results of the genes in the consensus module (colored ‘turquoise’)

Genes (160): PGAP3, VAC14, MEIOC, XRCC1, RBFOX2, MYBBP1A, TADA2A, NTHL1, CDIN1, ADNP, CDC25B, TTLL1, PTPRM, VPS35, USP31, ISM1, ACOT4, BMERB1, PNMA8C, PDK3, ALG1, PRR14L, CMIP, CERK, POLR2C, POLR2E, TNK1, SLC7A4, CENPV, MYH10, SACK1G, P2RX6, ZNF559-ZNF177, PNPLA5, ZNF222, CA11, SPIN3, HCCS, NAV3, SEC23B, ZNF667, ZNF235, QPCTL, CANT1, HRH3, WDR4, KCNC3, CDIP1, HS3ST3B1, RNF6, KCNS1, MMP15, KRT8, B9D1, PSPC1, CILP2, REM2, GRIN2D, CD276, ADAMTS5, UNC13A, WDR13, CBLN2, FGF14, DOK4, ACE, DESI1, TOP1, MTMR4, SLC39A6, UTP14A, RTF1, CYP1A1, PRC1, MOCS3, CBFA2T3, FBXL20, ARHGEF7, VSTM2L, CORO2B, SPATA7, SSTR3, LMAN1L, PRKCB, NOS2, UBXN6, CAMTA2, FAM209B, PCSK2, ATXN7L3, PRDM15, ZNF682, PPP5C, SYNE4, MEIS3, SRSF6, ESCO1, TMEM191B, USP27X, CHAMP1, NMRK2, CRABP1, TBC1D22A, TERF2, ACACA, DNAJC5, NLRP2, TMEM143, SLX9, RGS9, SRXN1, RASL10A, AMER1, SNAP29, PDE4A, ZNF668, AMN, NAPG, SLC2A11, FOXRED2, TIMP2, ZC3H7A, GNB5, COL6A1, NOMO1, NOP56, COCH, DGCR2, CACNG3, TTLL12, CCDC144A, CCDC88C, KAT7, ZCCHC2, MPPE1, PLPPR3, ZNF106, JPT1, CDKN2D, MLX, LIN7B, TP53RK, TDP1, PDXP, SKA1, FAM133A, ZNF839, ZNF280B, L1CAM, PAFAH1B3, EPB41L1, PHLPP2, TBC1D8B, KLHL22, NR2E3, MAST1, CACNA1F, AKAP5, RAI1, SULT4A1
Column: elife-70779-fig8-data2.xlsx-Raw_enrichment_results-Unnamed_1334
Caption: of the adjusted p-value of each term. See also Figure 8—source data 1 and **Figure 8—source data 2**  Enrichment results of the genes in the consensus module (colored ‘turquoise’)

Genes (161): CARM1, CALB2, CDKN2D, CLTCL1, CACNG5, LBHD2, CANT1, SYNGR4, KATNB1, GGA3, ITPKA, SLC32A1, TASP1, MOCS3, FHOD3, KRT18, KCNG1, DGCR6, SLC8A2, INSL3, ADAM11, FOXRED2, DIAPH2, CALM3, MGRN1, PDXDC1, PRPS1, RUNDC3A, EARS2, SLC35D4, RETREG3, ZFP28, USP27X, SLC37A1, ALKBH6, VPS33B, TADA2A, ZNF286A, ZNF512B, CBX8, GSPT2, TOM1L2, MPPED1, RDH13, TRIP11, EIF3L, TRAF3, SLC7A4, SKA3, ZNF821, ZFP3, FUT1, ZNF45, HUNK, ZNF229, TTLL12, FLCN, SENP8, TEX30, CFAP20, CABIN1, SEMA6B, GNAZ, MBD2, CPLX3, PPM1E, EXOSC6, MSL3, TOX2, TMEM191C, C19orf73, ELFN2, UNC119, TBC1D22A, ABCC1, PKNOX1, SLC25A14, RAB12, PNMA1, STRN3, GAS7, DMWD, CDH7, NEFH, CALM1, ITGA3, ZKSCAN2, RAB26, PNPLA3, CACNG3, CHRNA5, CABLES2, SCRT2, RBM23, SLC47A1, KCNH6, ADARB1, PSMD3, NLK, TTC8, SEC23B, AR, FAAH2, GNAL, GARIN5A, PRSS8, PIGT, PTPRA, KCTD17, PI4KA, CBARP, PTPRT, SULF2, SYT1, MEIS2, ZNF778, PSMC1, ZNF287, PIM2, AZU1, TTC5, DEPDC5, TAFA5, DOK4, RSL1D1, CEP76, PNMA8A, TEX29, AP5S1, ATP6AP1, NLGN2, ORC6, DLGAP4, ZNF626, NETO1, PBX4, LMAN1L, ZNF233, PLD6, NEUROD2, FARSA, PNPLA5, ABAT, KCNJ14, EEF2, SLC24A3, SPTB, PRR19, HAUS2, FTCD, DUSP14, CDH13, PIN1, RAE1, MEI1, MYO5A, ALOX15, B9D1, INSYN1, DYNLT3, CDK8
Column: elife-70779-fig8-data2.xlsx-Raw_enrichment_results-Unnamed_1335
Caption: of the adjusted p-value of each term. See also Figure 8—source data 1 and **Figure 8—source data 2**  Enrichment results of the genes in the consensus module (colored ‘turquoise’)

Paper: PMC9005191 (part 111 of 167)
